Gene lists read by software from the paper's tables and supplementary files (Rummagene). Names were converted to human gene symbols, whatever the organism studied; row order is not kept.

Genes (16): PGBD2, CHMP2A, ZBTB12, ZMYM2, RASA3, ZNF584, TFDP1, DYNLL1, ZNF672, TVP23B, ARSA, GINS2, ZNF718, SEMA6B, IFITM3, ANO9
Column: 13075_2025_3649_MOESM1_ESM.docx-2-Gene_ID

Paper: PMC12532955
